Paper: PMC10696887
Gene lists read by software from the paper's tables and supplementary files (Rummagene). Names were converted to human gene symbols, whatever the organism studied; row order is not kept.

Column: 12958_2023_Article_1165.nxml--Influencing_factor
Caption: LPGAT1, ID1, CDKN2D, IGFBP1, CACNA1C, ASAP2, JUNB, THBD, CEBPA, PPARA (Fig. 3B, C, Table **7**)  DEGsALOX5TGFB2ITPR3NFATC2SPP1LPGAT1ID1CDKN2DIGFBP1CACNA1CASAP2JUNBTHBDCEBPAPPARA
Genes (5): PLOD1, BRD2, AMH, OCA2, PRL

Column: 12958_2023_Article_1165.nxml--DEGs
Caption: LPGAT1, ID1, CDKN2D, IGFBP1, CACNA1C, ASAP2, JUNB, THBD, CEBPA, PPARA (Fig. 3B, C, Table **7**)  DEGsALOX5TGFB2ITPR3NFATC2SPP1LPGAT1ID1CDKN2DIGFBP1CACNA1CASAP2JUNBTHBDCEBPAPPARA
Genes (15): CACNA1C, TGFB2, PPARA, SPP1, ALOX5, NFATC2, JUNB, IGFBP1, ASAP2, THBD, ITPR3, ID1, LPGAT1, CEBPA, CDKN2D
